Paper: PMC10816260
Source: Rummagene, which extracts columns of genes from supplementary tables. Genes are given as human symbols even where the study used another organism, and not in the table's order.

Column: ijms-25-01039.nxml-Table_2-Compounds; ijms-25-01039.nxml-Table_3-Unnamed_0; ijms-25-01039.nxml-Table_5-Complex; ijms-25-01039.nxml-Table_6-Complex; ijms-25-01039.nxml-Table_7-Complex
Genes (5): BAG6, C6orf47, CLIC1, GPANK1, PRB3
